Paper: PMC11192032
Gene lists read by software from the paper's tables and supplementary files (Rummagene). Names were converted to human gene symbols, whatever the organism studied; row order is not kept.

Column: es4c03302_si_001.pdf-1-S13
Genes (8): RPS29, FAU, HTR1E, RPS18, RPS16, RPS17, RPS15, RPS28
